Gene lists read by software from the paper's tables and supplementary files (Rummagene). Names were converted to human gene symbols, whatever the organism studied; row order is not kept.

Genes (48): A2M, ARF1, ARPC4, ATG4B, ATP6V0D1, CARMIL1, CASK, CCDC8, CLIC2, CPSF4, DAZAP1, FAM120A, FCGR3B, FOXF1, GLIPR2, GLUD1, HAS1, HDHD5, HHIP, HIC1, HOXD4, IL6, ITM2A, JAM2, KLRK1, KPNB1, LAMP5, LCP2, MRPL11, PAK4, PDGFD, PDGFRL, PPP2R3A, RBPMS2, RFTN1, SFPQ, SGCE, SLC36A1, SLC52A2, SMARCA4, SRPRB, STOML2, TBC1D9, TNXB, TPM3, VPS37C, ZFP36L2, ZNF677
Column: 170289.f1.pdf-371-ATP8B2

Genes (48): ACP5, ACTR2, ADCY2, C15orf61, CCNY, CDKL1, CEACAM21, CHERP, CRACD, DCUN1D1, DMAC2L, DOCK2, DPYSL3, DZIP1, GIMAP4, HLA-DPA1, HNRNPH1, KHSRP, KMT2E, LOC728392, LONP2, LSP1, MAB21L2, MAOA, MED1, MMP23B, NLRC3, NPAS3, PDCD4, PEG3, PIEZO2, PLEKHJ1, PLPP1, PPIH, PRELP, PTBP1, QKI, RFLNB, RNPS1, SGK2, SMPD1, SOWAHA, SPART, SRI, STARD7, TMEM33, UBE3C, WDR5
Column: 170289.f1.pdf-372-ST8SIA4

Genes (46): ADCY9, CACNG1, CCR2, CD84, CHRNA1, COL10A1, COL1A2, DOCK8, EFEMP1, EMILIN1, FOLR2, FOXF2, FPR1, FYB1, GIMAP8, GTPBP1, HACD4, HNRNPA1, IL1RN, ITGA4, ITGAL, KLF4, KRT20, LAPTM5, MRPL12, MSN, NACAD, NR3C2, NXPE3, PCDH18, PEBP1, PLCL2, PRICKLE1, PSMD13, PTN, PTPRH, RELN, REXO1, RHOJ, SALL1, SERPINF1, SHQ1, TLCD2, TMT1A, TWIST1, WWTR1
Column: 170289.f1.pdf-373-TNPO2

Genes (46): ACAT1, AEBP1, AGTR1, ANGPTL4, APRT, ARHGEF17, C1orf174, CA12, CCT2, CERK, CHRDL1, CPQ, CYSLTR1, DENND6A, DUT, EFS, FBN1, FTH1, FZD8, GJC1, GLI1, HLA-DPB1, HNF4A, IGSF3, IL18BP, MACROH2A1, MPDZ, MRPL20, NAMPT, NRK, OLFML2A, PTGS2, RAD23B, RUNX2, SALL2, SCAMP1, SHE, SRP72, SUZ12, THSD7A, TMEM47, TSPAN3, TUFM, TXNRD1, WAS, WDR43
Column: 170289.f1.pdf-374-SUMO3

Genes (47): AAK1, ACOT7, AGTR2, ARF3, CALHM2, CCN1, CD3D, CHI3L1, CLMN, COL11A1, COPZ2, EGR4, EREG, EVL, FAM13C, FAM156A, FAM78A, FBXO11, FBXO17, FMO5, FOXC1, GNG7, GZMA, HSP90AA1, ITGBL1, ITK, LDB2, LGALSL, LUM, MLEC, NADK, NOP14, PDIA3, PRKAR2A, RECK, RMND5A, RPP14, SLC9D1, SNRPA1, SOCS3, SPARC, SSTR2, SYNPO2, TUBA4A, UBE2N, VIM, VSTM2L
Column: 170289.f1.pdf-375-NHSL1

Genes (47): APOLD1, CCT6A, CLEC3B, CMKLR1, COL1A1, COX8A, CR1, DPY30, ECSCR, EGFR, EIF4G1, FLVCR2, IGSF9, INHBA, IPO9, IRF3, ITPKA, KCP, MIER3, MORF4L2, MSRB3, NAP1L3, NDUFS3, NIBAN1, PAFAH1B2, PDLIM4, PPP1R3C, PTX3, RBMS1, RETSAT, RGS4, RPL8, SEC61B, SH2B3, SLC25A23, SLC31A2, SPCS3, SPPL2A, SPTLC1, STOX2, STRADB, SURF4, THBS1, TMEM223, U2AF2, UPF1, VPS4A
Column: 170289.f1.pdf-376-CCL3

Genes (47): AKAP12, AP3D1, ARHGAP25, ATRAID, C14orf132, CCL4, CD86, CILP2, COL12A1, COXFA4L3, CRLF1, CSF3, CTTN, DENR, ETS1, EXOSC2, FNDC4, FST, GADD45B, GFPT2, GLOD5, HNRNPM, IL27RA, KDELR2, KRT10, MAGED4, MCRIP2, MRPL57, MS4A6A, NDUFA10, NPR1, PNMA8A, PPHLN1, PPP1CC, RO60, RUNX3, SERPING1, SLC16A7, SLC1A3, SPCS1, ST3GAL6, TAGLN, TARP, TBCD, TNFRSF25, TSPAN4, ZMAT2
Column: 170289.f1.pdf-377-DKK3

Genes (47): ACSS2, AKAP9, ARFGAP2, BCAP29, CARS1, CD3E, COL5A2, CRYAB, CTSC, ESRRA, FMO1, GSPT1, HEG1, HLA-DOA, HNRNPAB, HNRNPD, HSPA6, INPP5A, ITGA5, KAT2B, KLF9, MACIR, MAGEA4, MCEMP1, METTL2A, MMP19, MTCH1, MTCH2, MYO1A, NEURL1B, OLFML3, OSTM1, PHYKPL, PIP5K1B, PLCE1, PLCXD3, PLIN5, PRADC1, RAB3GAP1, RPN2, SPESP1, TMBIM4, TMEM45B, UBE2E2, VSTM4, XIAP, ZC3H4
Column: 170289.f1.pdf-378-SLCO2A1

Genes (47): ADAMTS5, ANGPT1, AP1S2, ARID1A, BASP1, CALD1, CD33, CMTM3, DUSP1, EEF2K, ERBB4, FLI1, FUCA1, GEM, GIMAP5, GLI3, HTRA1, KMO, LAYN, LHFPL6, MARCKS, MOB3B, NPLOC4, NUDT5, PDE1A, PDLIM2, PEX26, PLEK, PRDM1, PREX2, PRRG3, PTPN22, PTPRM, S1PR1, SEC13, SLC41A2, SLK, SORCS2, SRGN, ST7L, TEX261, TMEM45A, TNC, UCHL1, USP7, ZNF331, ZZEF1
Column: 170289.f1.pdf-379-PER3

Genes (49): ADTRP, ANKRD13A, ATP2A2, BCL6, BID, BMAL1, C1R, CIAPIN1, CLEC7A, CNNM4, COPZ1, CPEB3, CSF3R, CTSA, DIPK1B, EIF4E, FAS, GAGE1, GPD2, HBE1, HSD17B11, INAVA, IPO7, LAMA4, LAMP1, MAGEL2, ME3, MUC3A, MYO15B, MYORG, NAXD, NT5DC1, NUDCD1, ODC1, OGN, PDE4A, PDK4, POLR2I, PRMT5, RAN, SAMD4A, SCAMP2, SH3BP4, STXBP6, TMEM170A, TSC22D3, UBAP2, UXS1, ZEB1
Column: 170289.f1.pdf-380-NXN

Genes (48): ABCE1, ADH1C, ANKMY2, APIP, ATIC, ATP5F1C, BRWD3, CAPN9, CCNG2, CDK4, CEP89, CFAP263, DARS1, DCAF13, EEF1A1, FAM114A1, GNPAT, HIVEP2, HNMT, HSD11B2, ID1, INTS13, MIF, MRPS23, NBEAL2, NHP2, NIT2, NOSTRIN, NQO1, NTMT1, NUP37, POC1B, PPA1, RELCH, RPL37, RPL39, SAMD5, SAXO5, SHFL, SOX4, STAMBPL1, TBXAS1, TMX3, TPT1, VRK2, ZC3H14, ZFP36L1, ZNF703
Column: 170289.f1.pdf-381-FAM84A

Genes (47): ABCC1, B3GNT6, BYSL, CARD16, CCPG1, CHEK1, CKS2, CRB2, DCAF6, DYNLT2, FERMT1, GART, IPO4, KCNN4, LXN, MAN2B2, MAPK10, MAST4, METTL26, MT-ND3, MYC, MYOF, NPDC1, NPM1, PAFAH2, PDZK1IP1, PECAM1, PHKA1, QTRT1, RFK, RGPD5, RNF170, RNF183, RPL23A, S100A11, SLC29A1, SOX9, STAM2, TLR4, TMEM161A, TP53, TRIP11, TSPAN8, UTP4, WDR77, ZNF223, ZNF641
Column: 170289.f1.pdf-382-CSE1L

Genes (44): ABCA8, ACSM3, ALDH1A1, ANKRD37, ARHGEF28, ASB4, CA1, CA4, CDH3, CLIC3, DUSP4, EDN1, ENC1, FOXA1, GABRB2, GDF15, GLYATL1, GRAMD1A, GTF2IRD1, GUCA2A, HOXA10, IGFBP2, LGR5, LYZ, MB, MMP7, NFE2L3, OLFM4, PGAP1, PNN, PPP1R36, PPP5C, RAD54B, RETNLB, SCIN, SELL, SLAMF1, SLC12A2, ST6GALNAC1, TBX3, TEAD4, TGFBI, TNNC2, ZNF33B
Column: 170289.f1.pdf-383-ARID3A

Genes (48): ABI3BP, ADAMDEC1, AKAP19, ANK2, ANO5, CA2, CDKN2B, CEACAM7, CHP2, CLDN23, CNNM2, COLEC12, CP, CPNE8, CXCL12, DHRS11, DPP10, EDIL3, EDN3, EPB41L3, FBLN1, FXYD1, GDPD2, HAPLN1, HPGD, ITIH5, LPAR1, LRRK2, MEIS1, MYLK, NDN, NR3C1, NR5A2, PAG1, PHLPP2, PKIB, RUNDC3B, SCARA5, SEMA6D, SETBP1, SLC26A2, SLC26A3, SLC4A4, SYNE3, TMEM171, TSPAN7, WSCD1, ZG16
Column: 170289.f1.pdf-384-PCK1

Genes (48): AHCYL2, APPL2, AQP1, ARHGAP20, CCL14, CES2, CLIC5, CNRIP1, DCN, FGF9, FGL2, GNB4, GPX3, HDAC9, HIGD1A, IGF1, IL1R2, IL6R, KCTD12, LRRC19, MAF, MALL, MEP1A, MGAT4A, MS4A7, NAAA, PADI2, PAQR5, PDE2A, PDE7B, PLA2G10, PLOD2, POSTN, PRKAR2B, RAB37, RBMS3, RCAN2, RELL1, RGMA, RUNX1T1, SEMA6A, SMPDL3A, SNAI2, SPARCL1, TMCC3, UNC5C, VIPR1, ZEB2
Column: 170289.f1.pdf-385-RTN1

Genes (49): A2M, ADCY9, AKT3, ANTXR1, CAMK2N1, CCDC68, CDKL1, CEP85L, CPQ, CRACD, DDR2, DMAC2L, FNBP1, GALNT12, GGTA1, GLIPR2, HACD4, HHIP, HNF4A, IGSF3, ITM2C, KLF4, MAOA, MRC1, MXI1, NR3C2, PDCD4, PDE5A, PDGFD, PLCL2, PLPP1, PPP2R3A, PRDX6, PTPRH, RGL1, SGCE, SGK2, SLC30A4, SLC46A3, SLC9A9, SOWAHA, SRI, SSBP2, SSPN, SYNC, TIMP2, TMT1A, TTC22, ZCCHC24
Column: 170289.f1.pdf-386-MATN2

Genes (46): AAK1, ACAT1, ACSS2, AKAP9, ARHGAP42, BCL2L11, CA12, CLMN, CTSA, CYLD, EEF2K, FMO5, FTH1, GLOD5, GLTP, GNA11, GNG7, HSD17B11, INAVA, IPO7, KAT2B, KLF9, MACIR, MARCKS, MYO1A, MYORG, NEURL1B, NHSL1, NUDCD1, PHYKPL, PLCE1, PRMT5, RAN, RETSAT, RMND5A, SH2B3, SLC25A23, SLC2A13, SLC31A2, SLC41A2, STRADB, TMEM170A, TMEM45B, UGP2, VIM, ZZEF1
Column: 170289.f1.pdf-387-CERK

Genes (49): ABCC1, ABCE1, ANXA3, ATIC, AXIN2, BYSL, CD44, CDK4, CHEK1, CKS2, CSE1L, DARS1, DCAF13, DKC1, ENC1, FERMT1, GALNT6, GART, GPX2, GTF2IRD1, ID1, INTS13, IPO4, ITGA6, MAGEA3, MET, METTL26, MIF, MRPS23, NEBL, NFE2L3, NHP2, NIT2, NPM1, NTMT1, NUP37, PHKA1, PPA1, RAD54B, RNF43, S100P, SAA1, SORD, STAMBPL1, TEAD4, TMEM161A, UTP4, WDR77, ZNF703
Column: 170289.f1.pdf-388-BID

Genes (45): APOE, AQP9, BAHCC1, BCAT1, BCHE, BCL2A1, C5orf46, CCL18, CD300A, CDH2, CFH, CNN1, COMP, CXCL5, CYP1B1, DES, DPYSL3, DRC11, ECRG4, FAM20A, FCGR3B, GAS1, HAS1, HCAR3, HSD11B1, HTR2B, IL6, ISM1, KCNIP2, LAMP5, LCP2, MAGEA12, MAGEA2, MMP23B, NNMT, PDGFRL, POSTN, PRELP, PROK2, RBPMS2, RGCC, S100A8, SERPINE1, SOD2, TNFAIP6
Column: 170289.f1.pdf-389-MAGEA6

Genes (46): AEBP1, AGTR1, AGTR2, ANGPTL4, ANTXR1, APOLD1, BGN, CACNG1, CCL3, CCN1, CD163, CHI3L1, CMKLR1, COL10A1, COL11A1, COL1A2, COPZ2, EGFR, EGR4, FBXO17, FOXC1, FPR1, GJC1, IL1RN, INHBA, ITGBL1, KCP, LOX, NACAD, NAMPT, NIBAN1, NRK, PAPPA, PDLIM3, PTGIS, PTGS2, PTX3, REXO1, RGS4, RUNX2, SLIT2, SOCS3, SYNPO2, TWIST1, VSTM2L, ZFPM2
Column: 170289.f1.pdf-390-MYLK

Genes (47): ABCA6, ADAMTS1, AMOTL1, C11orf96, CCDC80, CCL4, CILP2, CLEC2B, COL12A1, COL5A2, CR1, CRLF1, CSF3, CYS1, FAM107A, FMO1, FNDC4, FST, GADD45B, GFPT2, HSPA6, HTRA1, IL27RA, ITGA5, MAGEA4, MAGED4, MCEMP1, MMP19, NPR1, PDGFRA, PDLIM4, PLCXD3, PLEK, PLIN5, PNMA8A, RARRES2, RUNX3, SERPING1, SLC16A7, SLC1A3, SNAP25, SPESP1, TAGLN, TBCD, TMEM45A, TNS1, UCHL1
Column: 170289.f1.pdf-391-MEIS1

Genes (47): ADAM22, ADAMTS5, ANKRD6, APOBEC3G, ARHGEF35, ARL6, ARSK, BASP1, BCL6, C1R, CACNA2D1, CAVIN2, CD209, CD33, CLEC7A, COCH, CSF3R, DDR2, DIPK1B, DUSP19, ERBB4, EXTL2, F2RL2, FERMT2, FN1, FOLR2, GAGE1, GEM, GLMN, HBE1, KMO, LAYN, MAGEL2, NUDCD2, NXN, OLFML1, PDK4, PIEZO2, PRRG3, SAMD4A, SGK1, SORCS2, SRGN, TIMP3, TNC, TSLIG3B, ZNF331
Column: 170289.f1.pdf-392-DUSP1

Genes (48): ADAMTS5, ADIPOQ, AMOTL1, ANKRD29, ARMCX2, ARSB, AVEN, BFSP1, CD226, CDH13, CLCN4, CSTA, DDX53, EFCAB7, ELAC1, ENPEP, ERI1, FAM13C, FLRT2, GABRB2, GCFC2, IFT81, JAZF1, KLHL4, L2HGDH, LETM2, LRCH2, NCAM2, NEGR1, NEK11, NIPAL3, NLGN4X, PEG10, POPDC2, PRR16, SCRN3, SEMA7A, SLC16A2, SNTB2, SSX2IP, STK33, SV2B, TIAM1, TMEM217, TMEM237, USE1, ZMYM1, ZNF568
Column: 170289.f1.pdf-393-DMRT2

Genes (49): ADAM23, ADAMTSL3, ANK2, ANKRD26, ANXA10, ARHGAP28, BMX, CBLB, CEP104, CFAP251, CPB1, CTNNA2, DIO1, DMGDH, DNAAF4, EGFLAM, F8, FAXC, HDX, HPSE, ICA1L, LUZP1, MAGEA1, MTCL3, NALCN, NAV3, NLRP11, PCDH12, PDE6B, PDZD2, PDZRN4, PLCL1, PLXDC1, RBPMS2, RELN, RGL1, RIBC1, SARS2, SHC4, SLC26A4, SLC7A2, THAP2, TIGD7, TRHDE, TRPC4, UCN3, ZNF23, ZNF711, ZSCAN31
Column: 170289.f1.pdf-394-IL12RB2

Genes (49): ADGRA3, AKT3, ANKRD6, AP3S1, ARHGAP12, AZIN1, BFSP1, C1orf115, CEP70, CEPT1, CNPY4, COX15, CPNE3, CUTC, DST, EBAG9, ESRP1, ETFDH, FECH, FER, GRHL2, HBG1, KCTD12, KLK7, LAPTM4B, LPAR1, LYN, MEAK7, NUTF2, OSMR, PBX1, PDGFRL, PKIA, PPP3CA, PTP4A1, RAB11FIP2, RAD54B, SEC23B, SIM2, SLC66A2, SMARCA5, SNN, SRPX, SRSF6, SSR3, TSPAN14, UBE2W, UBR5, ZNF7
Column: 170289.f1.pdf-395-RNF212

Genes (49): AGRN, AHNAK, ATR, BLCAP, DDX27, DYNC1LI2, EDRF1, EMC3, EOLA1, FAM3A, FLNA, HAUS7, IQCK, ITGA6, KAT6A, KLHL7, KRT8, LMNA, LTN1, ME3, MSH3, MTMR1, MUC13, NCOR1, NET1, NQO1, NUP98, OSBPL10, OSBPL2, OVOL2, PCSK6, PIP5K1B, PLTP, PRKCI, PURA, RIT1, RPS6KA3, S100A10, S100A11, SMAP1, TCF7, TMEM243, TOGARAM1, TRAK1, TRIM44, TUG1, TXNDC9, UCHL3, ZNF432
Column: 170289.f1.pdf-396-ABHD10

Genes (40): BCR, CCDC66, CGREF1, CRISPLD2, DDC, DEFA6, DLGAP4, ENOSF1, FAXDC2, FKBP11, FOS, FOSB, GRAMD1C, GSTT1, HLA-DPB1, HLA-DRA, IL2RB, KLHL14, KRT7, LUM, LYNX1, MAPK13, NNT, NPL, PIK3R5, PLEKHO1, PRAC1, PYCARD, RGS12, RHOB, SORBS2, TCERG1, TEAD2, TEF, TFAP2A, TNNC2, TNNT1, TNPO2, UGT2A3, WDR33
Column: 170289.f1.pdf-397-CD302

Genes (47): ADAM23, AKR1C2, ALPG, AQP3, ATP6V1C2, AUTS2, BLK, BMP2, C1orf21, C4BPB, CDH19, COL16A1, CSPG5, DGKE, FOXA2, FRMD4B, FXYD2, GABRB2, H3C12, KCNC1, LILRB4, MAGEA2, MEX3D, MYL10, NR0B1, OSGIN1, PCDH1, PLAC8, POU2AF3, PROM2, RUNX1, SIDT1, SLC1A1, SLC40A1, SLC9A2, STAP2, STXBP5L, TASL, TGM4, TMPRSS15, TNFRSF13B, TP53TG5, TRPS1, WHAMM, ZBTB7A, ZMYND8, ZNF776
Column: 170289.f1.pdf-398-CHERP

Genes (49): A4GNT, AKR1B10, AKR1C3, ALDH3A1, ARVCF, ATP6V0A2, B4GALT2, CAPN2, CAV2, CRIM1, DAG1, DEPTOR, DLC1, DNAJC24, DSC3, DTX4, EFNA5, EHD1, FAM107B, FHL1, GPATCH2, GRHL2, IGFBP5, ITPR3, KYNU, LRATD2, LRCH4, LRTM1, MAU2, MYBPC1, NF1, NRAP, NTSR1, OR2H2, PBX2, PCSK5, POLQ, RBBP6, RETNLB, SEC61B, SF1, SIPA1L2, SLC12A3, SOWAHB, SP140L, TACSTD2, TCF3, TTC39B, ZNF433
Column: 170289.f1.pdf-399-SLC7A11

Genes (44): ACSL1, ACSM3, AIPL1, ARFRP1, ATG10, CAV1, CAVIN2, CCDC71, CD22, EFNA1, EGLN3, ETNK2, FAXDC2, GCLM, GJB3, HNRNPD, IDH2, IFNA4, IPO9, LARP7, LHX3, LY6G6D, METTL25B, N4BP3, NAALADL2, NDE1, NFKBIZ, NTN4, PICK1, PIGL, PIM1, PRRG4, PTGES, PTPRO, S100A11, SEMA4A, SLC3A1, SPRR1B, SULT2B1, TJP2, TLE4, TNFRSF25, UNKL, ZNF35
Column: 170289.f1.pdf-400-DUSP8

Genes (46): ACSL6, AKR1B1, ARL4D, CBLN1, CEACAM4, CEACAM5, CEACAM6, CIDEC, CLDN10, CLIC3, CPT1A, DDB2, DNAJB9, GAD1, GLYATL1, GPATCH4, HNF1B, ITGB8, KPNA1, LAMA2, LRRFIP1, MAFG, MCTP2, MLLT3, MTDH, MTSS1, MUC4, NDUFB8, NINJ2, OSTF1, PCSK6, PECAM1, PLEC, RAB11FIP3, SET, SLC39A8, SMARCA2, ST6GALNAC1, SYTL5, TGFBR3, TMPRSS13, TNNC2, TPM1, USP19, XKR9, ZNF814
Column: 170289.f1.pdf-401-PROS1

Genes (44): ARAP2, B3GNT3, CA4, CABLES1, CARM1, CATSPERZ, CD53, DLG3, FBRS, FLI1, FNIP2, FTH1, GCFC2, GPR143, GRM8, HLA-DMB, IKBKG, IL2RG, KHSRP, KIAA1549L, LARP1, LIMS1, MAP2K3, MAPK8IP3, MORC4, NEDD4L, PHF20L1, PPFIA3, RB1, RBPMS, RMI2, RREB1, S100A10, SF3A2, SFSWAP, SLC6A13, SOX15, STEAP1, TAOK3, TMEM65, TNFAIP8, WLS, ZNF248, ZNF311
Column: 170289.f1.pdf-402-SH2D3A

Genes (46): ABCC6, ABHD12, ANK3, ARL13B, ASCL2, ATP11B, B3GNT6, BRF2, C2orf68, CD99, CPD, CPEB3, CSK, CYP2C9, DGAT2, EML3, FOXP1, GBP3, GDE1, GFOD1, GPX3, HDGF, ITPKB, MRGBP, OTUB1, PDE10A, PDIA6, PGAP3, PIK3R2, PLA2G12B, PPP1R3B, PPP6R3, PRKD3, PTEN, RASA1, RGS3, RNASEH2B, SDC4, TBX6, TFF3, THRA, USP7, XDH, ZNF440, ZNF543, ZNF846
Column: 170289.f1.pdf-403-RHOBTB3

Genes (45): ACE2, ADTRP, ARHGEF28, B4GALT1, CAPN9, CHMP4B, CRAT, CYP2B6, CYP4F3, DEDD2, DHRS11, ESYT2, FAM3A, FDFT1, GAB1, GALNT12, HSDL2, IFT57, ITPKC, KATNB1, LITAF, MMAB, PABPN1, PFKFB2, PHTF1, PITX2, PLEKHF2, PNCK, PRELID2, RPRD1B, SENP6, SH3BP4, SLC52A2, SP8, SPG11, SPICE1, SPTA1, SPTBN1, TLE1, TSHZ1, TTC23, VWA8, ZNF468, ZNF606, ZNF763
Column: 170289.f1.pdf-404-MAP7D2

Genes (44): ALDH1A2, AP2B1, ARHGAP22, BMP4, CDKL5, CEP41, CES3, CFAP44, CLTA, COL17A1, DCPS, DENND1B, DZIP3, ENTREP1, EXPH5, FGFR4, FGGY, G6PD, GDPGP1, GPHA2, HSD11B2, IFFO2, ITGA2, LRMDA, MAP2K1, MAP3K1, NTPCR, PDIA3, PIK3C2B, RHOB, RNF180, RSPH3, RUBCNL, SCAPER, SEMA4D, SF3B1, SPACA1, SPINT1, STRADB, SULT1A4, USP53, WDR4, XKRX, ZNF217
Column: 170289.f1.pdf-405-BCAP31

Genes (44): AGK, ANKRD10, ANTXR1, ARL4A, ASF1A, ASPN, BBS10, BRSK2, CHST7, CPNE7, CYB5R4, DYNC1LI1, EGFL7, EIF4A1, ENO3, GPR135, GSR, HMGA1, ITGA7, KIAA0232, L3HYPDH, LTBP4, MED12L, MMP17, MSANTD4, NQO2, OSBPL3, PDPR, PLEKHG5, PLXND1, PM20D2, PMS2, PREX1, RASA4, RPAIN, SAT1, SMN1, SNTB2, SYCE1L, TANGO6, VGF, ZDHHC14, ZNF385A, ZP3
Column: 170289.f1.pdf-406-RP4-691N24_1

Genes (46): ADAMTSL5, ADRA2C, AP3B2, ASMTL, ATMIN, BLOC1S2, CHPF, CLGN, COMMD1, CRTAP, CUTC, DDN, ERICH1, FBXL2, FKBP1A, GART, GOLGA6A, HNRNPH2, JPT1, LGALSL, MAP1A, NELL2, NQO1, NSMF, P3H2, PALM, PAM, PCSK1N, PIP5K1C, PLXNB1, POPDC3, RBMS1, RSPH14, SEC31A, SELENON, SIX1, SLC30A3, SRSF8, TNNT1, TRIM9, ZBTB1, ZBTB40, ZCCHC4, ZEB1, ZFP41, ZNF302
Column: 170289.f1.pdf-407-RAB3IL1

Genes (41): ABCC5, ANGPT2, ARHGEF25, ARSG, B4GALNT1, CACNA1H, CERS4, COMP, CYB5B, DPF1, DPYSL4, GATB, GDAP1, GREM1, IFRD1, IGFBP6, LARGE2, LIMD2, LRP3, MAN1A1, MICU3, NACAD, NDRG4, NEFH, NFATC1, NINL, NME4, PAOX, PAXBP1, PCBP3, PDE4A, PDZD7, PTMS, SLC6A8, SMO, SYDE1, TEKT4, TIMP3, TSPAN33, UAP1L1, ZNF502
Column: 170289.f1.pdf-408-DUSP9

Genes (42): ADORA2A, AHRR, AKR1E2, CALD1, CD40, CLIP4, COL6A2, DEF6, DKK3, DLG4, DMKN, DNAH14, EMP1, EMP3, FNBP1, FTCD, GPSM1, HES6, LEMD1, LMF1, MAPK11, MAPK8IP1, MN1, MRGPRF, MSRB3, NAV1, NOTUM, NPM2, OIT3, SIRPA, SLC22A15, SMYD5, TMEM45A, TMEM63C, TNNI3, TSNAXIP1, TTYH2, TYW2, VAMP1, VWDE, ZDHHC22, ZNF114
Column: 170289.f1.pdf-409-AHNAK2

Genes (43): ADGRE2, ADIRF, AKAP5, ANO5, B3GNT6, B4GALNT4, BEX2, CD1D, CHST5, CKB, CWH43, DNM3, DOC2B, FBXO27, FCF1, FERMT2, FOXP2, GSDME, HLTF, IRAG2, KCNMA1, KLF9, KRT23, MFAP2, MMP28, MUC2, MUC4, NES, PRDM16, PRKACB, PTGDR, PTPRS, SCGB2A1, SERPINE2, SERPINI1, SERTAD4, SESN3, SLC16A6, SOX8, SPDEF, STAT5A, WASF3, ZDBF2
Column: 170289.f1.pdf-410-C20orf194

Genes (47): ACOT11, ALDH1A1, ASAP3, B3GALT5, CA4, CACNB2, CBFA2T3, CCNJL, CEACAM7, CHGA, CLCA4, CREB3L1, DOCK8, DPF3, DQX1, EFNA5, ERN2, FABP1, FARSB, FOXA1, GLIS3, GRAMD2B, HGD, HMGCS2, HPGDS, ITM2A, KCNK10, KLF4, LAMA1, MDFIC, MOGAT2, NR3C2, OR51I1, PADI2, PLCE1, PLCL2, POU2AF3, PPP1R36, PPP1R9A, RAB27B, SCIN, SPATA18, SYT17, TMT1A, TPBG, ZBTB7C, ZG16
Column: 170289.f1.pdf-411-SPINK4

Genes (44): ACTG2, AKAP19, ANG, AQP8, ARMCX4, BMP2, CCL28, CEP295, CHP2, DEGS2, DENND1B, EDIL3, EFHC2, FAS, FRMD3, FYB1, GNE, GOLM1, INTS6L, KLK1, KSR2, LXN, MATN2, MCTP2, MS4A12, NR5A2, PAGR1, PARVA, PDE4D, PRKACB, RAB27A, RNF125, SIAE, SIDT1, SLC16A7, SLC9A2, SSTR1, TEP1, TEX9, TNFRSF11A, TOX, TRPM6, VILL, VSTM2A
Column: 170289.f1.pdf-412-PSMG4

Genes (47): ABCA5, ACVRL1, ADAMDEC1, ADH6, AKAP10, ARMC8, BBIP1, BCAR3, C1orf21, CAPN13, CARD16, CCDC68, CLMN, CXCL14, DMXL2, DST, EHF, FAM149A, FBLN1, FRMD4B, GPR27, HNRNPD, ITLN1, KCTD1, MAOA, MIS18BP1, PAFAH2, PHF7, PLAC8, PNISR, PTPN21, PYY, QSOX1, RAB26, REG4, SAMD13, SMIM14, SPECC1, STYK1, SYTL2, TCEA3, TEX11, TPSG1, TRAPPC10, TTLL5, UBQLN4, VPS26A
Column: 170289.f1.pdf-413-EBF1

Genes (43): ACACB, ACKR1, AHNAK, AKR1B10, ALDH6A1, ATOSA, ATP8B1, C2orf72, CAPN5, CHD9, CMAS, DAPP1, DTWD1, EHHADH, ELAPOR1, ENOSF1, ENTPD5, GNAQ, KIF13A, LEAP2, MGLL, MMP3, NAB1, PGAP1, PGCKA1, PLEKHH1, PPP1R12B, PTPRH, RAP1GAP, RELCH, SBF2, SCAPER, SELENBP1, SEMA6A, SIPA1L2, SLC22A23, SLC35A1, SLC44A1, SPARCL1, TET2, TFF3, U2SURP, VIP
Column: 170289.f1.pdf-414-LIMA1

Genes (44): ABCC3, BEST2, CASD1, CCDC112, CCL13, CEP70, CPA3, CPEB3, CWF19L2, EPB41L4B, ETFDH, EXPH5, FGD4, FUBP1, GPA33, GPATCH2, HSBP1L1, HSD11B2, LYST, MON2, NAPEPLD, NEDD4L, NHSL1, PALLD, PCLO, PGAP4, PIGN, PLCD1, PPP2R3A, RBM25, RNASE4, SDCBP2, SGSM3, SMCHD1, SPON1, SULT1A3, SUPT20H, TLE1, TNFRSF10D, TPT1, TRUB1, VSIR, VWF, ZSWIM6
Column: 170289.f1.pdf-415-FOXP1

Genes (47): ACAD10, AMY2B, ANKRD36, AP4B1, BLTP1, CAMK2D, CCDC14, CD74, CDC50B, COXFA4L3, CRACR2A, CRYZL1, CTSG, DNAJC4, EYA3, FAM161B, FAM162A, FOXF1, FOXF2, GLTP, HNF1B, MAB21L2, MS4A8, MYO1C, MYOF, NEMF, NKTR, NSG1, PAPSS2, PGM5, PHYKPL, PLD1, RABGAP1L, RBBP4, RGMA, SCARA5, SLCO2A1, SYTL4, TCF21, TMEM43, TMEM54, TMIGD1, TRIQK, TSPAN13, TSPAN7, WDR7, ZBED8L
Column: 170289.f1.pdf-416-RNASEL

Genes (46): ACAA1, BPI, CBX3, CCDC59, CD79A, COQ8B, CYP2R1, ECHDC2, ENO1, EPCAM, EPPK1, GOLT1B, GRIN1, KDM2B, KIF11, KIF15, L3MBTL2, LONP1, MALL, MROH8, MTA2, MTERF3, MTHFD2L, NEUROG3, NUP107, NUP205, OIP5, PHF11, PLAT, PPP1R13B, PSD2, PSMA1, QPCTL, RFC5, RGS12, RIPK2, RUVBL1, RUVBL2, STT3A, SYNJ2BP, TIMELESS, TMEM91, TMSB10, UNC5B, VPS13D, ZMYND19
Column: 170289.f1.pdf-417-RHAG

Genes (49): ANO3, ARIH1, BHLHE22, C10orf71, CAD, CBX4, CCL4, CFAP97, CHD7, CLCN7, COL18A1, CPSF4, CSNK2B, FANCG, FANCL, FCHSD1, FUT8, GINS2, GTF2IRD1, GZMB, HOXB6, HS2ST1, JAG2, KIF19, KIF20A, KIF2C, MICB, MTG2, MYO1H, NCAPG2, NUP37, NUP85, OAS3, OLR1, PCBP3, PDZD2, PITX1, POLR1D, PORCN, PTCD1, RAB15, RBM28, RTL10, SLC26A4, SLC38A3, TIE1, TMEM109, UTP25, WDR43
Column: 170289.f1.pdf-418-SLC25A32

Genes (49): ADAMTSL2, AMPD2, ANGPTL4, ANKFN1, AOC2, BCL6B, BMAL2, CA6, CARD11, CBFB, CBS, CCDC92, CDC42EP1, CDH26, CEP250, COL24A1, CSE1L, CYP1B1, DCC, DOK1, EYA1, HEATR4, ICAM1, ILF3, INTS13, IQCH, ITGAM, JAKMIP2, KIF9, KRT39, LY6G6D, MAK, MRPS17, NFE2L3, NOP56, NPHP1, NRK, PKD1L3, PLD6, PLIN2, POLN, PRDM8, PSAT1, RAPGEF4, RFX4, SORD, USH2A, VARS1, ZWILCH
Column: 170289.f1.pdf-419-CECR2

Genes (48): ABCA13, ABCC2, ADAMTS3, AHCY, ALDH4A1, AP1S2, BOP1, CAMSAP2, CASS4, CCNA2, CDC25B, CDC6, CGNL1, CLNK, CTNNBL1, EIF2AK2, EIF3B, EIF5A, EVA1A, FBXL13, FEN1, FGD5, GBP1, KYAT1, LIN7A, MCM7, MMP13, MSLN, NCOA3, NEB, NPC1L1, NPVF, ODAD4, PPM1F, PSAP, PSMB8, PSMG1, PTPRU, RFC3, RHBDF1, STAU1, TEAD4, TMEM14A, TMEM161A, UBE2L6, WDR31, XKRX, ZNF474
Column: 170289.f1.pdf-420-NALCN

Genes (47): BMP7, CA9, CDH2, CEP55, CERKL, CFI, DEPP1, DNAAF4, ECT2, EDAR, EFNA3, F12, F5, FOXM1, GINS1, GPSM2, GPX1, GRAMD1B, HNRNPL, IFIT5, INHBE, KIF4A, KLK6, LCA5, LMNB2, MACC1, MAEL, MCM4, MED25, MIF, NKD1, NNMT, NT5DC2, NUTF2, OBI1, PBK, PIWIL1, PPP4R4, SHMT2, SIM2, SLC7A5, SOD2, STAT1, STK31, TACSTD2, TRIP13, VNN1
Column: 170289.f1.pdf-421-LGR5

Genes (49): AGXT, APOC2, APOH, AQP9, ASGR1, ASGR2, B3GLCT, C3, C5, C6, C8A, CD81, CLDN2, COL1A2, COLEC11, CP, CPB2, CXCL1, CXCL10, CXCL3, CXCL9, DACH1, DSC3, FCN3, FMO3, FTL, HPD, HSD11B1, IFITM1, IL24, ITIH1, KCNJ15, MAP3K20, MMP11, MMP12, OLFML2B, PLG, PMAIP1, RBP4, SAA4, SERPINA5, SERPINF2, SLC13A5, SLCO1B3, SRPX2, SRSF6, SULT2A1, TMEM97, TMPRSS3
Column: 170289.f1.pdf-422-APOE

Genes (48): AHSG, ALB, AMBP, APCS, APOA1, APOA2, APOB, APOC1, APOC3, CEACAM5, CEACAM6, CEACAM7, CLCA1, CRP, CYP2C8, CYP2E1, DSG3, ENOSF1, F2, FABP1, FGA, FGB, FGG, FGL1, GC, GPX2, HAMP, HP, HPX, HRG, IL1A, KNG1, KRT23, LBP, LGALS4, MUC12, OLFM4, ORM1, ORM2, REG4, SERPINA3, SERPINC1, SLC26A3, TCERG1, TCN1, TF, TTR, VTN
Column: 170289.f1.pdf-423-C4BPA

Genes (47): ADH1C, ALDOB, ANXA13, AREG, ATP10B, CCL20, CDX1, CDX2, CFTR, CLRN3, CRIPTO, CXCL5, CXCL8, DEFA5, DEFA6, DUOX2, EPS8L3, FERMT1, FUT6, GPA33, GPR15LG, HNF4A, ITLN1, KRT20, MEP1A, MMP12, MMP3, MS4A12, MUC13, MUC2, MUC4, NOX1, PLAC8, REG1A, REG1B, REG3A, RETNLB, S100P, SPINK1, SPINK4, TFF1, TFF2, TFF3, TRIM31, UGT2B17, VIL1, ZG16
Column: 170289.f1.pdf-424-CDH17

Genes (46): ABCC2, ARL14, ASCL2, CAPN8, CCL24, CDCA7, CDHR5, CEACAM1, CEL, CLCA4, COL17A1, COXFA4L3, CPA6, CXCL3, CYP2B6, CYP3A5, CYP4F12, DMBT1, DPEP1, DUOXA2, ETS2, GUCY2C, HSD17B2, HYAL1, ITGA2, IYD, LEFTY1, LGR5, LRRC19, LY6G6D, NR1I2, NXPE4, PCSK1, PIGR, PLA2G2A, POF1B, PPARG, PRSS3, RAPGEFL1, RNF186, RUBCNL, TCN1, TMPRSS4, TOX3, TRABD2A, UGT2A3
Column: 170289.f1.pdf-425-NAT2

Genes (46): ACE2, ACSL5, ACSL6, AQP8, AXDND1, BTNL8, C4BPB, CALML4, CDHR1, CHP2, CTSE, DDC, DHRS9, EREG, FAM3D, FCGBP, FCRL2, FFAR4, FREM1, FUT3, GIPC2, GPRC5A, GPSM2, GUCA2A, HEPACAM2, HEPH, HES6, HKDC1, HSD11B2, IHH, ISX, KIAA1755, LCN2, LRP4, MUC17, MYO7B, OVOL1, PRAP1, SDR16C5, TNMD, TNS4, TRIM15, USH1C, VIP, WNK4, XPNPEP2
Column: 170289.f1.pdf-426-SLC39A5

Genes (48): A1CF, ADAMDEC1, ADCYAP1, ADGRG7, ADH6, AFDN, AGT, ANG, ATOH1, ATP2A3, BAIAP2L2, BCL2L14, BCL2L15, C2CD4A, CA1, CA4, CCL18, CDA, CHRDL2, FAR2, FGFR4, FUT4, GMDS, GNLY, GREM1, GSDMB, HBEGF, HCAR3, HNF4G, IL1A, IL1RN, ITPKA, JCHAIN, KLF4, KLF5, L1TD1, MAB21L2, MYO1A, NOTUM, PIP5K1B, PLEK2, PROX1, PRR15, SERPINB1, SLC12A2, SLC25A15, SLCO1B3, TNFRSF11A
Column: 170289.f1.pdf-427-GUCA2B

Genes (45): ADAMTS8, ASB2, BCAN, C11orf96, C21orf58, CCDC68, CCL22, CLC, CRYBG2, CTLA4, CYP2C18, CYP4F2, EDN3, GGH, GGT5, IL1B, IL22RA1, IL3RA, ISG20, JPH1, KRT6B, KRTAP1-3, LRATD1, MTMR11, MXD1, NEK3, NOSTRIN, NXPE1, PAPPA, PCCA, PLN, PPP1R14D, PTGER4, PTPRO, RADX, RNASE4, RNF43, SKP2, SLC1A7, SLC6A14, SMAGP, SPAG1, SYTL5, THBS1, TRABD
Column: 170289.f1.pdf-428-MYB

Genes (39): ABCC3, ADAP1, AGPAT4, AOC3, APOBEC1, APOH, CACNA1H, CACNA2D1, CXCL6, CYP4F3, DPEP2, EZR, FCGR3B, FGF10, FGGY, FNDC3A, FUT2, GEM, GNG4, HMMR, IL21R, KLK15, LGALS3, MYH14, MYO1D, NAT8, NR4A1, PIGZ, PITPNM2, PREP, RBP2, SEMA4G, SLC13A3, SLC26A2, SLC44A3, STAMBPL1, TMEM259, TRPM6, ZCCHC4
Column: 170289.f1.pdf-429-DNASE1L3

Genes (47): AKAP1, AKAP12, AKR7A3, ALG2, ARHGAP27, ASPH, BAG6, C12orf75, CADM4, CCNB2, CDT1, CELF4, CERS6, CNBD2, EDAR, ELF1, ENPP3, EXOSC8, FBRS, FRYL, GNE, GRIN2B, GTF3A, LDB3, LEPR, LIMCH1, LLGL2, MAP3K20, MDGA1, MELTF, MT1M, NIBAN1, NR6A1, PIWIL1, PLEKHG6, PRRG4, PRUNE2, REG1A, RFC3, SERPINB5, SPIN3, TUBA4A, TXLNG, ZFP36L2, ZFR2, ZNF426, ZNF558
Column: 170289.f1.pdf-430-SLC7A5

Genes (45): ALDH3A1, ARGLU1, ASH1L, ATXN1, DNAJB6, DOLPP1, DSC2, DSG2, ESYT2, FAM50B, FRG1, GAPVD1, GPS2, H1-2, HOXA13, HOXB7, ING2, INO80C, MECOM, MRPL35, MSN, NBN, PIGN, PIK3C3, PRRG4, PTBP3, PTGR1, RHOU, RTTN, SELENOW, SGCB, SLC16A1, SUGT1, TM9SF3, TNRC18, TTC39C, TUG1, TXNDC9, UBE3C, UGT1A6, VAPA, VAPB, YTHDC2, ZC3H13, ZCCHC2
Column: 170289.f1.pdf-431-SYNJ2

Genes (47): ARL2, ARPC3, ARPC5L, ATP5MC2, ATRAID, BIRC6, CHST3, CXXC5, DELE1, DNPH1, EIF4B, EXOSC1, FRAT2, GART, GGCX, GPR107, HSBP1L1, HYKK, JPT1, KAT6A, MAGED1, MAPRE2, MBD4, MIPEP, NCBP3, NIPSNAP2, NTPCR, PABIR2, PREPL, PYGL, RB1, RBCK1, SCCPDH, SH3BGRL2, SLC17A9, SLC25A6, SLC38A10, SLC39A4, TAF1D, TIMM8B, TMEM18, TMEM50A, TPD52L1, UPF3A, WDR4, ZFAND2B, ZFP62
Column: 170289.f1.pdf-432-PSMD5

Genes (46): AGMAT, AIFM3, ALDOC, ARHGAP32, ARHGEF10, ASPHD2, ATP13A2, ATP6V1E2, C9orf40, CLN3, CNDP2, CPS1, DNAJC4, DPH5, DPH6, DPY30, DYRK4, GAMT, GDF11, HAUS4, HSPB1, HYI, KAZN, KLF11, KLK12, KRTCAP3, MARVELD1, MDK, MMS19, NAGS, NEO1, NOA1, NOB1, NOX1, NTAQ1, PCCA, PKIG, RABL6, RPL13A, RPL35A, SAXO5, SH2D2A, SH3YL1, SLC25A21, SMARCD3, THNSL1
Column: 170289.f1.pdf-433-TBC1D1

Genes (43): ABCC4, ADGRA2, APH1B, C1QTNF1, CDC42EP5, CDH3, CIB2, DLX2, EMSY, FADS2, FSCN1, FUT1, GALNT12, GNAL, GXYLT2, IL37, KLC3, LMF1, LTBP3, MCCC1, METTL21A, MRAS, MXRA7, NPL, PARVG, PDGFC, PGCKA1, PHLDA3, POU2AF2, POU2AF3, PROCR, PRODH, RAB26, RAC3, RHBDL1, SHH, SORBS3, TCF4, TLE2, TNFRSF18, WNT4, ZNF358, ZNF704
Column: 170289.f1.pdf-434-CNFN

Genes (45): ADAMTSL5, ANXA4, BAZ2B, CCDC127, CYB5A, CYP2R1, DGKD, EPB41L3, GAPDH, GUSB, KIF21A, LITAF, MAP7, MAPK13, MRPS35, NPR2, OCIAD2, PHIP, PPFIBP2, PPIG, PTBP3, PXDN, RAB3IP, RBMS2, RGS10, RNASET2, RNF141, RPL5, RPS24, SDF4, SEC22C, SLC25A5, SMIM3, SYK, TARDBP, TCEA3, TMEM41B, TNFAIP1, TRMT13, UNC5A, WWP1, ZIC2, ZNF165, ZNF721, ZNF800
Column: 170289.f1.pdf-435-ABCB1

Genes (44): ABI2, ACTA2, ACTN1, BEX3, CCN1, CFH, COL1A2, DEGS1, DENND5A, DKK3, DYRK3, EXT1, FAM20C, GABARAPL1, GSDME, HELLS, HSPB2, ITPRIP, LGALS1, MPRIP, MPV17, MSN, MYADM, NECTIN2, NINJ1, NSD2, PDCD6, PELO, PLXND1, PNMA1, POLR2J2, RBM15, RIC8A, SLC35E1, SPARC, TCEAL3, TPM1, UQCC1, VASN, VIM, VKORC1, ZBTB4, ZNF160, ZNF207
Column: 170289.f1.pdf-436-NTAN1

Genes (45): ALDH7A1, ANGPT1, ARHGEF28, ATP2C2, ATPSCKMT, BRCA1, CDCA7, CDKN2C, CEP126, CHD3, CHD9, CREBZF, EML4, IFNAR2, IFT80, JMJD6, JPT1, KANSL1L, KLF10, MMRN2, MPHOSPH9, MYO19, NDFIP2, NF1, NOC2L, OSBPL3, PATZ1, PEAK1, PHKA2, PTGR3, PTK2, RAP2B, RBBP4, RSKR, SERTAD1, SLC25A25, SRSF4, SZT2, TRIM15, TTC23, USP13, WDR90, XPO1, ZBTB44, ZNF248
Column: 170289.f1.pdf-437-PRKDC

Genes (46): ALAS1, AMOTL2, ANXA3, AREG, ARL5B, ARL8B, ATP6V0E1, C6orf132, CCDC51, CDV3, CFLAR, CPEB2, DNAJB1, ERRFI1, FOXN2, GLS, H2BC12, HCCS, HIGD1A, HLA-F, IER5, LGALS8, LHFPL2, MAP1LC3B, MDFI, MTHFSD, MXD1, NFKBIE, OCLN, PDE12, PERP, PIM1, PLCXD2, PPP2CB, RAB22A, RALA, RHPN2, RND3, RNF7, S100A11, SELENOK, SERTAD2, STK17A, TNFSF9, TPM4, TPMT
Column: 170289.f1.pdf-438-SBDS

Genes (44): CD47, CHMP2B, CLDN23, CLDN4, CLIC5, DDA1, DPH3, DUSP10, EDN1, EPB41L5, EZR, FGD6, FOSL1, GADD45A, GAN, GJB3, GPRC5A, H2AC18, H2BC12L, H2BC5, H2BC9, ID2, IFRD1, IL23A, KLF4, KLF6, LAMB3, LMO7, MAFF, NABP1, NAMPT, NFKBIB, PPP1R15A, RAB9A, RHOF, SEMA7A, SFN, TAGAP, TAP1, TICAM1, TNFAIP3, USP53, ZFAND2A, ZNF165
Column: 170289.f1.pdf-439-TIPARP

Genes (48): ADAMDEC1, ADIRF, AJUBA, BIRC3, C6orf118, CCL2, CCL20, CD1A, CDA, CDC123, CDH19, COL10A1, COL1A1, COL1A2, CXCL12, CXCL8, DUSP5, EMP1, ENPEP, FBLN1, GZMB, GZMK, HKDC1, IL32, INHBA, KRT23, LAMA2, LAMC2, MEAK7, MEIS1, MMP12, MMP7, MYC, NCEH1, NFE2L3, NFKBIA, NLGN4X, NUDCD1, PLAUR, PMAIP1, SFRP4, SPP1, SYNE1, TGFBI, TM4SF1, TRAF3IP3, TRPC1, TUBB2A
Column: 170289.f1.pdf-440-CXCL16

Genes (47): ADAM28, ADAMTS1, ADGRL2, C1S, CACNA2D1, CCDC80, CDH2, CFH, CHL1, CLIP4, CP, CPNE8, DCN, DNAAF9, DOCK10, DPYD, EBF1, EMCN, FAM107A, FAM110B, FGL2, FRMD6, GIMAP6, GNB4, GPC6, ITPR1, MAF, MCC, NR3C1, PCDH7, PDE2A, PMP22, PPP1R16B, PTPRC, RASGRP3, RBP5, RERG, SCARA5, SCGN, SEMA6D, SFMBT2, SLIT2, SPARCL1, VCAM1, WIPF1, ZCCHC24, ZEB2
Column: 170289.f1.pdf-441-PCDH19

Genes (46): ACP5, ADAP2, AQP1, ASPN, ATP8B2, CCDC8, CD48, CLIC2, COL14A1, COLEC12, CYGB, DOCK2, DZIP1, EFEMP1, GIMAP4, GIMAP7, GNG2, HIC1, HLA-DPA1, IGFBP3, ITGA4, ITGAL, ITIH5, ITM2A, JAM2, KLRK1, LIFR, LOC728392, LSP1, MAB21L2, MEF2C, MPEG1, NLRC3, NPAS3, PRICKLE1, QKI, RDX, RFTN1, SNAI2, SNAP25, SPART, SSBP2, ST8SIA4, TBC1D9, TCF21, XKR4
Column: 170289.f1.pdf-442-FAM126A

Paper: PMC4060771 (part 5 of 9)
